Paper: PMC6584052
Gene lists read by software from the paper's tables and supplementary files (Rummagene). Names were converted to human gene symbols, whatever the organism studied; row order is not kept.

Column: v1.xml-Table_1-E3_ligases
Genes (6): FBXO10, FBXO11, FBXO9, FBXW7, KLHL6, UBR5
